Gene lists read by software from the paper's tables and supplementary files (Rummagene). Names were converted to human gene symbols, whatever the organism studied; row order is not kept.

Genes (16): LILRB2, LILRB4, SEMA4A, SLC2A1, IRF4, FOXO1, PVR, NRP1, SOCS3, TSC22D3, IDO1, STING1, CD36, CCR6, CCR7, IL4I1
Column: JEV2-12-12390.nxml--Gene_name
Caption: 18S RNA were used as controls. All primers were designed for real‐time PCR (Table **2**)  Genes and corresponding primer sequence (forward and reverse) used for RT‐qPCRCCR7CD36DC‐LAMPFOXO1GLUT1STINGcGASTSC22D3IDOLILRB4LILRB2CD274PDCD1LG2HAVCR2Galectin‐9CCR6PVRSOCS3NRP1SEMA4AIRF4MAfBIL4I1

Genes (19): IL4I1, HAVCR2, CD274, TSC22D3, FOXO1, CCR6, SLC2A1, IRF4, CCR7, SEMA4A, NRP1, CD36, PVR, SOCS3, STING1, IDO1, LILRB2, LILRB4, PDCD1LG2
Column: JEV2-12-12390.nxml--HGNC_symbol

Paper: PMC10731827
